Paper: PMC2891936
Gene lists read by software from the paper's tables and supplementary files (Rummagene). Names were converted to human gene symbols, whatever the organism studied; row order is not kept.

Column: v1.xml-Table_1-Gene
Genes (11): ATR CDC7 EXO1 MRE11 RAD51 RAD52 STN1 TERT TP53RK WDHD1 WDR5
